Paper: PMC7293072
Source: Rummagene, which extracts columns of genes from supplementary tables. Genes are given as human symbols even where the study used another organism, and not in the table's order.

Column: EVL3-4-200-s001.docx-0-Gene; EVL3-4-200-s001.docx-3-Target
Caption: Table S1. Analysis of differential gene expression in high versus low investment lines using the chicken (Gallus gallus) genome as a reference. Table S2. Analysis of differential gene expression in high versus low investment lines using the Japanese quail (Coturnix japonica) genome, Coja_2.0a (GenBank assembly accession: GCA_000511605.2, submitted by Tokyo University of Agriculture, Japan) as a reference. Table S3. Analysis of differential gene expression in high versus low investment lines using the Japanese quail (Coturnix japonica) genome, Coturnix japonica 2.0 (GenBank assembly accession: GCA_001577835.1, submitted by Washington University School of Medicine, US) as a reference. Table S4. Results of gene ontology analysis of the 346 differentially expressed genes. Table S5. Differences in the expression level of seven candidate genes of known function identified using RNAseq. Table S6. Differences in follicle growth rate between the selection regimes. Table S7. Differences in egg size and specific antibody response against a novel antigen (KLH) between the selection regimes in generation six and seven. Table S8. Primers used for targeted quantitative PCR Figure S1.Mean levels of gene expression (Transcripts Per Millions) between the high and low investment lines based on the A) chicken genome (Gallus gallus, Ensemble release 84), B) Coturnix japonica 2.0, C) Coja_2.0a. Each point corresponds to one gene. Figure S2. Venn diagram showing the overlap of differentially expressed genes between different reference genomes  Click here for additional data file
Genes (5): ADAMTS18, ASPN, CRACD, NELL2, TLR3
